Paper: PMC4650663
Source: Rummagene, which extracts columns of genes from supplementary tables. Genes are given as human symbols even where the study used another organism, and not in the table's order.

Column: srep10730-s2.xls-results-Entrez_Gene_Name
Caption: Supplementary Information
Genes (50): ABI1 ABI2 ACTN4 AKAP5 ARHGEF7 ATP1A1 CAB39 CALM2 CAMK2G CAPZB CAVIN1 CSNK2A1 DBT DCLK1 DDX3X DGKB DPYSL2 DYNLL2 EWSR1 FAU H1-1 ITPR1 MACROH2A1 MAP2 MAPT MYBBP1A MYO5A NONO PPP1CC PPP2R1A PRKAR2B PSD3 SAFB SERBP1 SLC25A5 SMURF1 SNAP25 SND1 SNRNP200 SPTBN1 SYN1 SYT1 TRA2A TRIM3 TUBA8 VCP WASHC3 YWHAB YWHAZ ZC3H4
